Gene lists read by software from the paper's tables and supplementary files (Rummagene). Names were converted to human gene symbols, whatever the organism studied; row order is not kept.

Genes (167): SSR3, PRKRA, ZBTB46, TNFRSF9, DNAJC1, KANSL2, ZNF32, CDH6, MRPL43, TBXAS1, CYP2F1, FUS, TAB2, UROS, TEX55, MOSPD3, MYH3, PTP4A3, PBOV1, PJVK, TSNARE1, APOB, KIF2B, MAS1L, ATRNL1, RNF13, COL22A1, SF3B1, PCGF3, RAD1, PFKFB3, FLT3, CPLX1, BPI, UNC5D, LMNTD1, CBY2, MMP13, TTC23L, MAPK8IP3, COPB2, POLR1H, TTYH1, DLC1, APPL2, EPG5, ST6GALNAC3, TEX264, SLU7, ZCCHC9, DGKH, EPB41L3, LGALS8, NCAPH, PTP4A2, SLC25A13, RYR2, CEP192, CLASP2, ALKBH1, RLF, MBTPS1, HAUS5, ANKRD62, RPL38, EEF1B2, FOXP1, AGPS, COG5, KCTD2, ST8SIA2, GREB1, USP36, SOX5, RBM22, INSYN2B, PCOLCE2, DYNC1I1, ATG4B, KCNA2, TRIM71, CADM1, FCRLB, KCND3, SARDH, PCM1, EHMT1, SLIRP, LDLRAD4, CDO1, TNFSF11, ADGRD1, DCAKD, HDAC4, UVSSA, CD96, LCT, CENPN, LPXN, TAS2R1, RTCA, PCSK7, TLCD4, POTEI, ATP13A1, DOCK2, TEX29, DHX36, FLNB, YEATS2, ACYP1, PIK3CD, CORT, MYO9B, TMEM132C, FICD, MLANA, PACRG, TMTC4, FAM78B, NRXN3, ZNF804A, HEPACAM, TSPAN31, ATP6V0D1, VPS13C, PPIE, NMT1, C10orf90, VWA3B, DNAJB6, RAI14, UXS1, TEX14, BCL2, PTPRN2, KCNK10, RPS3A, SSU72, SMPDL3B, CPQ, ENTREP2, ACLY, GOLGB1, ADARB2, ARFGEF3, ZNF691, FGD4, FBXL17, PSAP, CBFA2T3, EEF1E1, NDUFS5, ZFP91, ALOX5AP, CYB5D2, ADCYAP1R1, PLPPR3, C6, RORC, RNF214, LPCAT3, KALRN, CCR4, C1orf56, ZMAT4, ZZEF1
Column: 13148_2021_1190_MOESM4_ESM.xlsx-Tabelle1-Gene
Caption: such a cluster showed padj < 0.05 in the paired analysis. This resulted in **4**  Additional file 4 (xlsx). 441 DMPs from stringent filtering step. Results for the 441 DMPs in 193 clusters that were derived from a more stringent filtering process (q < 0.05, effect size ≥ 0.1, distance to nearest significant (q < 0.05) DMP \documentclass[12pt]{minimal} \usepackage{amsmath} \usepackage{wasysym} \usepackage{amsfonts} \usepackage{amssymb} \usepackage{amsbsy} \usepackage{mathrsfs} \usepackage{upgreek} \setlength{\oddsidemargin}{-69pt} \begin{document}$$\le$$\end{document}≤ 2 kb, padj < 10–5 in paired analysis (n = 39) for ≥ 1 DMP in the cluster. TPM = transcripts per million, mRNA-sequencing in healthy keratinized oral mucosa with 16mio reads/sample [12]

Genes (5): ATRNL1, BPI, DYNC1I1, CBFA2T3, ATG4B
Column: 13148_2021_Article_1190.nxml--Gene_Symbol
Caption: analysis, 10 of which with a q < 0.0001 in the full set (Table **8**)  Differentially methylated genes within the gene ontology term “synaptic vesicle cycle” (biological process)CLCN3RIMS1SNAP23SYT9STX1BSYN3SYT2SLC17A8SYNDIG1RIMS2CADPSUNC13CCPLX1ERC2PLD1SYT7SYT12RAB3BSYT1SYNJ2BSNCPLX2DDCDNM1LPRKAR1B

Genes (10): SLC67A1, NFKBIL1, TMEM9B, SLC22A12, CNIH4, NIT1, PTPRN2, LMNB2, PRAP1, E2F2
Column: 13148_2021_Article_1190.nxml--Gene_symbol

Genes (25): RIMS1, CADPS, DDC, SNAP23, CPLX2, SYT1, SYT7, SYN3, PRKAR1B, CLCN3, STX1B, SYNDIG1, UNC13C, ERC2, RIMS2, RAB3B, SYT12, SLC17A8, DNM1L, SYNJ2, SYT9, CPLX1, SYT2, PLD1, BSN
Column: 13148_2021_Article_1190.nxml--Gene

Paper: PMC8567676
